Paper: PMC5432295
Source: Rummagene, which extracts columns of genes from supplementary tables. Genes are given as human symbols even where the study used another organism, and not in the table's order.

Column: oncotarget-08-26755-s004.docx-0-Ensembl_Gene_ID
Genes (52): ZNF707, INIP, CACNA2D2, RPS6KA1, SREBF2, ANKEF1, PCDHGC3, VAMP3, COL4A6, MPDU1, LIMCH1, CPD, CCL15, ZC3H7B, RRM1, MRNIP, ALG1, CAPN10, CBS, NEK1, SHROOM4, SLC35F5, PCBP3, LARS2, FBH1, MAP3K4, CCL8, ZNF346, AKAP8L, AACS, PRKCB, CACNA1D, NIPAL1, DENND4C, FBXL20, S100A6, MYO5C, ZNF518A, TMX2, DENND5B, TBCD, TLL1, ZNF385D, LOC102724560, NDUFB10, RAB27A, KPNA6, DLX5, PPP2R5D, KLF3, EEFSEC, SMS

Column: oncotarget-08-26755-s004.docx-0-hgnc_symbol
Genes (51): INIP, TMX2, CACNA2D2, FBH1, NDUFB10, ZNF518A, CPD, LIMCH1, MRNIP, ALG1, CCL15, ANKEF1, VAMP3, PCBP3, CCL8, ZC3H7B, MPDU1, SHROOM4, RAB27A, CAPN10, S100A6, EEFSEC, DENND4C, TBCD, AACS, PRKCB, ZNF346, KLF3, DLX5, SLC35F5, FBXL20, RPS6KA1, COL4A6, ZNF385D, RRM1, NEK1, CACNA1D, KPNA6, ZNF707, MYO5C, PCDHGC3, CBS, SREBF2, DENND5B, AKAP8L, LARS2, TLL1, MAP3K4, SMS, NIPAL1, PPP2R5D

Column: oncotarget-08-26755-s002.docx-0-Ensembl_Gene_ID; oncotarget-08-26755-s002.docx-0-HGNC_symbol
Genes (156): DGAT1, ANGPTL3, MRNIP, SOX17, KPNA6, RRM1, VAMP3, LIMA1, MRPS23, NWD2, PRKCE, METTL6, CCL15, NUFIP1, SLC35F5, LIMCH1, NEK1, MPDU1, MYO15B, SEPTIN6, RUNX1, PRLHR, MAP3K4, DENND4C, ABHD4, THSD7A, GRIP2, PCDHGC3, LINS1, COL4A6, ELOVL5, RAB27A, ZNF80, MTRR, S100A6, FOXB1, APTX, CIT, KIF24, HLA-DPA1, SAXO6, NKX1-1, PFDN4, RAB11FIP3, ABI1, ATPAF2, ZNF518A, ABCC2, KRT18, TLL1, NCAM1, MAFB, GNA11, HEY1, FBXL20, KLF3, AKAP8L, ST8SIA2, MT1G, DSG2, LARS2, PPARA, ADGRG1, MTAP, SHROOM4, BATF3, ARHGEF15, AP2A2, PRKAR2A, EOLA1, RHO, SREBF2, PRKAG2, MYO5C, DENND5B, EEFSEC, CAPN10, QTMAN, TNFRSF19, TMX2, CACNA2D2, ENC1, NDUFB10, AKAP1, SH3BP4, ESYT1, C6orf120, DDX56, ID4, TRA2A, GML, CDADC1, PIGC, RBM6, SLC5A1, INIP, LRRC8E, ZNF346, ZNF385D, TAS2R16, PCGF3, FBH1, IGF2, PIK3R1, ALG1, CACNA1D, PRKCB, NRG3, DAO, PPP1R15B, NEFM, RCN2, WAS, PRDM5, YY1, FAP, KRT19, U2AF1, UGT2A3, OR1A1, RPS6KA1, SPRY2, SEMA5A, SESN1, DLX5, AACS, TRMT9B, ANKEF1, ZNF707, CLEC10A, TMEM144, CPD, TWIST1, GPATCH1, FLII, NIPAL1, SLC6A17, ZC3H7B, HSPB2, APC, SC5D, CNTN3, CCL8, ZBTB21, SMS, MAPK10, TBCD, SEMA6A, RAB26, PDZD2, ADORA1, MUC17, SLC22A23, PPP2R5D, ZBTB20, PCBP3
